Paper: PMC5070354
Source: Rummagene, which extracts columns of genes from supplementary tables. Genes are given as human symbols even where the study used another organism, and not in the table's order.

Column: 12868_2016_Article_300.nxml--Gene
Caption: Quantitative real-time PCR was used for detecting the mRNA expression level of 5-HT**1**  Primers used for real time PCR experimentsForward (5′⋯3′)HTR3BCHRNA4HTR7DRD1Chrm1HTR1BHTR1AGAPDH
Genes (7): CHRNA4, HTR7, DRD1, GAPDH, HTR1A, HTR3B, HTR1B
